Gene lists read by software from the paper's tables and supplementary files (Rummagene). Names were converted to human gene symbols, whatever the organism studied; row order is not kept.

Genes (151): GRIN1, PLK2, ENPP1, CALHM4, MBL2, CER1, PNOC, ANKRD1, NAP1L2, SLC39A2, MSR1, FLNC, COL1A2, MDK, ADAMTS14, TBXAS1, HEPH, DMRT3, PCDHB6, CTNNA2, LYPD1, COL6A3, FBLN2, HOXB1, ERVV-2, FTCDNL1, LHFPL6, CNTFR, GATA6, LBH, SC5D, MEF2C, FAT4, WWTR1, ECEL1, PRR16, SFMBT2, PRRX1, DACT1, LGR5, ITM2A, TP53TG3F, RBM11, WNT3A, KERA, LMO1, PDGFC, SOX8, ARG1, BCL6B, NUAK1, LRATD2, P2RX6, GLRB, TSPAN8, CRABP2, EDIL3, ZIC5, XKR7, IFITM3, SETBP1, PCGF5, KCNH4, MSX1, TMEM98, CALHM5, RYR1, IFITM2, GJA1, MID1, SLC6A15, FRAS1, SFRP1, FREM2, TMEM178A, ZMYND12, SP9, LIN28A, OAS3, PNCK, AGBL2, PTH1R, SEMA3C, FXYD1, PCDHA6, PDGFRB, INPP1, SNCA, MARCHF10, RUNX3, IGFN1, PDX1, SLC27A2, THBS1, MGMT, EGR2, COL11A1, ZNF492, SAMSN1, PRAG1, IFITM1, GCG, JPH2, SESN3, FXYD5, EDARADD, GABRA2, LHX8, MYOC, BMP4, SPOCK2, GPR15, CCDC68, ZIC2, UCHL1, GABRA4, TMTC2, CCN2, AKAP4, PPM1L, ART5, FOLH1, ZIC1, AMPH, GOLGA8M, NMU, IGFBP5, MCHR1, CDX2, CACNA1H, HRC, GRID1, EFNA5, IQCJ-SCHIP1, HAPLN1, KIAA1217, SUSD1, SOCS1, SLC16A14, CACNG7, ACTN3, SCARF1, CCR1, SLC9A2, MAGEC2, IL1RAPL1, AARD, FREM1, PTPRR, ACSS1, ZNF385D
Column: 40659_2019_220_MOESM1_ESM.xlsx-Gene_list-ext_gene
Caption: expression analysis on parental A2780 and CBDCA-R-A2780 cell lines using RNA-seq. A total of **1**  Additional file 1: Table S1. Gene list of 156 transcripts

Paper: PMC6427839
